Gene lists read by software from the paper's tables and supplementary files (Rummagene). Names were converted to human gene symbols, whatever the organism studied; row order is not kept.

Genes (206): ZNF570 ADAM18 CKM CHRNB4 ABHD16A ZKSCAN4 CRB1 NXPE4 BTBD8 PAPLN MARK4 KCNT2 ATF6B PPT2 ATP6V1G3 DMBT1 COX5A KPNA4 ATE1 ABHD2 ATP6V1G2 MBP F13B ZBTB12 PBX2 NRM MKNK1 NELFE NEU1 TRIM59 CLCN6 APOE PSMB8 GPANK1 NT5DC1 AGPAT1 KLHL8 DXO WARS1 GPR26 C6orf47 LRRC71 DDX28 ZBTB41 SYK WDR25 LGMN LCNL1 CCL14 MPI CDKN1B PSORS1C1 CFH UPF2 BAG6 SLC44A4 PRR14L ALDH1A2 CYP21A2 C4orf36 PHIP MANBA VWA7 CLIC1 TRIP10 C1orf53 DOK4 CUZD1 NFATC3 NEK7 AGFG2 MYO1E KMT2E CFHR3 HSD17B13 HSPA1A PRRT1 TMEM170A FAM24A ACADSB HSPA1L AGER SLC9B2 SMAD3 DENND1B SLC25A47 FKBPL SNUPN FBXO24 EGFL8 IMP3 GPR108 SFTA2 ZNF234 CETN3 RNF5 TOMM40 CSK MSH5 EHMT2 USHBP1 PRRC2A CFI ADAMTS7 ARMS2 BABAM1 H1-3 HLA-DMA CSNK2B BUB3 C10orf88 CYP1A2 SRPK2 MUCL3 ZNF254 RAD51B LMAN1L MCUB SKIC2 HLA-DQB1 CFHR2 CFHR5 MUC22 CETP NFIC LY6G5B CDSN NR5A2 APOC1 TSBP1 MTHFR AIF1 CCDC33 LY6G5C CREB3L1 COL10A1 CASP6 PLEKHA1 ULK3 ZNF101 HTRA1 PPP2R1A PSORS1C2 IKZF5 HLA-A COL4A3 ZNF114 CFDP1 GPSM3 CFHR1 C3 MICB DUS2 SCAMP2 ZNF281 NFKBIL1 SGCD TAP2 HLA-DQA1 VARS1 TACC2 GDI2 LHX9 DDX39B MOB3C IL20RB LSM2 CFB AFF1 PLA2G12A PPP1R18 PEAR1 DEPDC5 LOXL1 LRCH4 LY6G6F SAPCD1 CFD C2 MYPOP GAR1 MCCD1 RLBP1 CCHCR1 ZBTB14 CFHR4 H4C5 MUC21 HMX3 SLC2A7 BTBD16 RDH5 LIPC TNXB CPXM2 DDAH2 HSPA1B ASPM LAMC2 FAM24B FGFR2 PTPRC RELN EIF5A2 WHR1 NOTCH4
Column: iovs-67-12-54_s002.xlsx-S5-Unnamed_13

Genes (558): SLC17A1 WHR1 PRR14L GATAD2A CCS OR5V1 ARHGEF26 FAM89A SMARCB1 PTMA LIPC ABT1 NWD2 LRTM2 PTBP3 HLA-F CKB VEGFA CDK5RAP2 CTSB FUT2 ARHGEF3 DMC1 MCUB TNFSF14 CYP21A2 AS3MT TRIM63 DDX39B CASP6 COX5A MASP1 RINT1 HES7 TGFB1 NTN5 ZPR1 FADS1 OR2J3 PCCB TTLL9 BAG6 CDK2 TCF19 BTN2A1 C4B CFHR3 TAP2 UBE4A HLA-DQA1 ZNF335 PHF23 CCNC RPL37 CD63 CTSD FNIP1 CTRB2 STAG3 PREX1 HSPA4 ATAT1 CNPY4 WFDC6 HIVEP3 GPANK1 SPINT3 IRAK1BP1 FGF21 HEMGN ACADVL GRM5 CRB1 PDE9A RBKS GSPT1 SYN3 GPR139 OR2W1 UCKL1 SPDYE3 TUBGCP4 FHIP2B ABHD8 MICA LY6G5B PLXNB1 USP30 PPT2 BABAM2 LRP4 ARFRP1 FADS2 CYP17A1 GDF9 ZNF311 TOMM40 AFF4 C14orf39 C5 COL10A1 RBM4B VARS1 NRTN BCAR1 APOM CCDC33 PRDX1 BTNL2 GABBR1 ESCO1 SLC2A4 RAD51B MUC21 ZKSCAN1 IGFBP7 CFHR5 BCL3 AGPAT1 ADAMTSL4 CD46 CDC42SE2 CNN2 ITPR3 SFTA2 DXO GPSM3 HSDL2 ATP6V1G2 CRADD FOXA2 PRRC2A ABHD16A PSMB8 C1orf53 BTN1A1 CALCRL CNIH3 TYR DMBT1 TNPO1 POM121L2 SKI LYRM2 RNF5 APOA4 ZBTB12 SERPINA1 CDSN JUP HSPA1L NOTCH4 PILRA PILRB ANKRD6 RTEL1 LFNG CRYAB PLEKHM3 CFHR2 TMEM129 MYPOP SCAMP5 CISD2 BNIP2 GPR37 CMYA5 POT1 ZGPAT PLA2G12A MPIG6B C6orf47 PSMD7 TSPYL1 PLXND1 NTRK2 ABHD2 LHCGR COPS7B ABCA1 LY6G6D HERC2 LTA CFHR1 PDE6D SCAMP2 RERE HLA-E RPL6 DGKA SRD5A1 GTF2A2 PEPD GRHL2 EIF4G3 LRCH1 FBXO28 CFHR4 CLDN7 PISD C6 ARFGAP2 FAM219B RDH8 MTO1 NCR3 RIPOR1 BTN2A2 WASF2 HLA-DRB1 NIT2 MAPDA TAS2R50 FBXO31 LSM2 ZFR GNB2 ZBTB41 MRPL34 B3GLCT LMAN1L PRMT6 CPLX3 OR1M1 NOA1 USHBP1 PDHB FASTKD4 HLA-DQA2 TM6SF2 LY6G5C ABCF1 MAPK10 SUN2 LY6G6C SLC16A8 LIME1 USP45 RLBP1 CSK PRRT1 C6orf136 EFL1 CLIC1 ERP44 ZMAT2 TSPYL4 CFD DDAH2 DNAJC14 CEACAM19 ADM5 RBCK1 RAB14 TRIM27 ABHD3 FRK PPP1R18 RAF1 GCNT3 STON1-GTF2A1L APOE RNF26 NUP93 STPG2 TNXB TGFBR1 CFLAR EPHX3 ARHGAP29 SRPK2 LDHC SLC12A3 C2 TFR2 BMAL1 ALDH1A2 LCMT2 GTF2H4 GPR108 AXL HLA-DMA CCHCR1 AP3D1 CFB C19orf47 APOC1 BORCS7 CSNK2B NUFIP2 PSMB9 DNAH17 FUT3 MUCL3 ASPM SUGP1 HMBS PVR GNL1 TNF MANBA DDX17 MYO5C HMGN4 HLA-B LY6G6F FUT1 TSBP1 GATA2 CBFB CLUL1 HLA-DPB1 TMEM116 FUT6 PXK HLA-A HLA-DRA PUS7 WFDC8 STRA6 C10orf120 DSE CLASP1 OR7A5 TM4SF20 PLTP ARMS2 FAAP100 CYP1A2 IZUMO1 SMAD3 TCF20 KDELR3 VWA7 KCNT2 HTRA1 MAU2 PYGM CD55 PCDH12 NOX4 DDR1 TEX44 SLC2A4RG TESK2 MTHFSD ATF6B NLRP3 APOA5 F13B SKIC2 PDE8A ULK3 DENND1B SPRY2 MEPCE DYNC1LI1 TACC2 TMEM86B FGF17 TRIM31 CBY1 ASCC1 RDH5 NEK7 GATA5 CELA2B ORMDL2 PTPRC SLC17A3 FKBPL ZBTB46 SIX6 ELP5 PACSIN3 VARS2 PDE6G MMP19 SPTBN5 SLC44A4 TJP1 LST1 TMC2 STX17 ABCA8 LIPG BBS7 PLD2 SNX13 PSORS1C1 PMEL SNRPD1 HSPA1A ATP6V1G3 OCA2 SAPCD1 HLA-C UGT2B15 CKAP5 LHX9 RBM4 ZBTB38 PVRIG RBM23 MPI ZFP36L1 POU5F1 SCHIP1 ACTL6B OR12D3 ACSL1 BAIAP2L2 RPP21 MAMSTR VPS11 PRMT5 PCNP HLA-DQB2 MICB IMPG2 SLC9B1 EIF4ENIF1 GIGYF1 CTRB1 NELFE TNFRSF6B ZNF408 CD59 PRKG1 C4A CARD10 UBE2D3 BTBD16 SLC25A10 BAMBI HLA-DQB1 TMCC1 SOX5 SPACDR MSH5 F2 AFF1 DECR2 DERL3 NECTIN2 BTN3A1 CR1 PLD3 SFI1 PCIF1 EGFL8 ARL16 CDK2AP2 GABARAP TRIP10 PDGFB PON2 HSPA1B ABCA7 DVL2 PRSS56 VPS13B AIF1 PTRHD1 GRB7 SETD6 ZNF322 JOSD1 CPNE2 NEU1 PRSS48 C3 BABAM1 C9 CBLB TNFRSF10A PSORS1C2 EXOSC9 CFH MAP3K10 HLA-DOB SARNP CCDC97 PLEKHA1 NPLOC4 PHIP ZHX2 NT5DC1 AGER ACSL6 HERPUD1 CCDC137 MAP1LC3B TOMM22 BTN3A3 METTL15 PDIK1L CHD9 LMAN2L TIMP3 RASIP1 NUDCD2 CR1L ZCWPW1 FOXF1 HLA-DPA1 COL4A3 LY6G6F-LY6G6D CETP GTPBP1 NYAP1 TRIM49 CUL1 ARHGAP1 CUEDC1 SLC9B2 PPP2R3A PYHIN1 KRT85 FAM227A POLR2B PPM1A JARID2 EHMT2 SOWAHA RBM18 ADAM19 ARHGAP45 LOXL1 NAV1 SESN1 ZRANB2 CTDNEP1 NRDC AJUBA TFPI DLG4 ERGIC3 TSC22D4 LTB STAG1 BRD2 DEGS1 PBX2 NME4 CETN1 DGAT2 TSHZ3 TRIM39-RPP21 L3MBTL3 CSTPP1 NIPAL4 RAPGEF6 CYTH2 NFKBIL1 RAB3B MUC22 CENPO
Column: iovs-67-12-54_s002.xlsx-S5a-Table_S5a_The_results_of_MAGMA_gene-based_test_for_dry_AMD_FDR_0_05

Genes (559): NECTIN2 TESK2 MPI MUC21 HLA-B MCUB NOTCH4 BTBD16 RDH5 DERL3 NFKBIL1 PPT2 ZNF311 GRHL2 UBE4A HLA-DQA2 C10orf120 SUGP1 ABHD3 PTRHD1 TNFSF14 CUEDC1 GPANK1 LY6G5B JOSD1 SESN1 BABAM2 HLA-DQB2 ARHGAP29 SLC17A1 HLA-E WASF2 MAP1LC3B GRM5 CDK5RAP2 HLA-DQA1 PPP1R18 PDE9A OR1M1 COL4A3 ULK3 CFD MANBA C5 PLXNB1 CTSD ABHD2 CD63 F2 RPL6 PVRIG PDIK1L IZUMO1 PSORS1C2 APOA5 BTN3A3 BAIAP2L2 HIVEP3 HLA-DQB1 LIPG CSTPP1 GCNT3 PHF23 VARS2 SIX6 CASP6 CFHR1 NELFE LY6G6D IMPG2 GRB7 GATAD2A BRD2 COPS7B CLDN7 FHIP2B GSPT1 TRIM63 KDELR3 CYP1A2 EPHX3 NWD2 RBKS LHX9 DMBT1 APOA4 FNIP1 BCAR1 HEMGN SLC25A10 EIF4G3 TRIM39-RPP21 ZHX2 ZRANB2 CFLAR AJUBA AGPAT1 SETD6 ABCA8 AS3MT GPSM3 CYP17A1 SCHIP1 JUP BTN2A1 TMEM86B HLA-DMA CNPY4 POLR2B CRYAB POT1 LRP4 L3MBTL3 JARID2 MEPCE AGER RDH8 FBXO28 RLBP1 SKIC2 SRPK2 CDC42SE2 CYTH2 CNIH3 RAF1 CUL1 SOX5 VPS11 DDAH2 ADAMTSL4 PDGFB PVR DENND1B NLRP3 C9 OR5V1 EXOSC9 RBCK1 CR1L PRRC2A SYN3 RAPGEF6 NME4 ESCO1 TNFRSF10A COX5A HLA-DOB AIF1 STPG2 FADS2 UCKL1 BNIP2 PCNP FOXA2 LOXL1 GATA5 MAPDA ATAT1 TRIM27 RAB14 SERPINA1 DMC1 GNB2 TNF TGFB1 SCAMP5 PTBP3 TSPYL1 SLC2A4RG CLIC1 STAG1 PLD3 DSE TNPO1 TSHZ3 CYP21A2 ARFGAP2 TMEM129 RINT1 ARMS2 OCA2 PRR14L TSPYL4 PRKG1 MAMSTR OR12D3 CISD2 ADM5 HLA-A CD59 MSH5 PLTP CRB1 ATF6B CALCRL DECR2 NOX4 HSPA4 ACSL1 PUS7 TM6SF2 HSDL2 DEGS1 ZMAT2 TRIM49 ARL16 BTNL2 USP30 LMAN2L HLA-DRA PRMT6 ACTL6B BORCS7 TUBGCP4 CD46 POM121L2 RTEL1 C4B EHMT2 BMAL1 FAM89A VEGFA RBM18 RAD51B FAM227A TMEM116 C4A PILRB LRCH1 DGAT2 ATP6V1G3 DDR1 CFHR5 ABHD16A HSPA1L SLC9B1 STON1-GTF2A1L PLXND1 TAP2 LSM2 MAU2 LIME1 SOWAHA TIMP3 IRAK1BP1 C14orf39 SCAMP2 HMGN4 PDE6G NEK7 BAMBI USP45 CCDC137 LIPC MUC22 PLA2G12A CSK NPLOC4 GABARAP CETN1 MUCL3 PLEKHM3 PBX2 EGFL8 NEU1 POU5F1 TYR FUT3 BTN3A1 OR2J3 ARFRP1 CBFB HLA-DRB1 TOMM40 PISD NTN5 PILRA NCR3 METTL15 RNF5 HERC2 ABHD8 TEX44 TSC22D4 FKBPL SPACDR FOXF1 SMAD3 CFH LTB PRDX1 HLA-F ARHGEF26 FAM219B CFB KCNT2 ELP5 TNFRSF6B RPP21 CDSN SPRY2 ARHGEF3 VWA7 HSPA1A FUT1 DNAJC14 ALDH1A2 HLA-C NRDC IQCJ-SCHIP1 TNXB CDK2 MICA SLC17A3 ZBTB38 TRIM31 NIPAL4 SNRPD1 CCDC97 GABBR1 BAG6 ADAM19 CKB CTRB1 NRTN GTF2A2 PCDH12 TGFBR1 RBM4B GTF2H4 PRSS48 FUT2 TSBP1 LHCGR LCMT2 SLC2A4 CCS HTRA1 PRMT5 RBM23 PDE6D NUDCD2 DDX17 C6orf136 AXL C6orf47 SKI ZGPAT USHBP1 CFHR2 CFHR3 LTA NOA1 CTSB CLASP1 VPS13B SUN2 CDK2AP2 SLC9B2 PON2 HLA-DPA1 DXO SLC44A4 C19orf47 PTMA ZCWPW1 PACSIN3 CENPO C3 DDX39B GTPBP1 RIPOR1 PDE8A ACSL6 RASIP1 SMARCB1 APOC1 TACC2 RERE ATP6V1G2 APOE ASPM CBY1 MTO1 NUP93 B3GLCT CFHR4 UBE2D3 ARHGAP45 CARD10 EIF4ENIF1 MMP19 ABT1 LDHC OR2W1 SRD5A1 SPDYE3 PSMB9 PSMB8 ASCC1 CCDC163 GNL1 TOMM22 CD55 ZBTB41 SNX13 RNF26 FGF21 SAPCD1 LFNG CETP PRSS56 SPTBN5 TFR2 ITPR3 LYRM2 MYO5C SFI1 CNN2 STRA6 PEPD PPP2R3A FAAP100 SLC16A8 ABCF1 TMCC1 C6 CTRB2 COL10A1 MAPK10 MAP3K10 DGKA MPIG6B UGT2B15 TM4SF20 ERP44 LRTM2 OR12D2 NAV1 PXK MASP1 CCNC ZNF322 ABCA1 AP3D1 FBXO31 DNAH17 PREX1 NUFIP2 PMEL CBLB AFF4 GPR37 GDF9 HES7 C1orf53 STAG3 DLG4 SLC12A3 CMYA5 GIGYF1 ANKRD6 ACADVL GPR139 TAS2R50 CSNK2B NT5DC1 ORMDL2 ZPR1 MRPL34 WFDC8 CCDC33 PSORS1C1 LMAN1L PYHIN1 HERPUD1 TTLL9 WFDC6 CTDNEP1 BTN2A2 CRADD PSMD7 PPM1A CPLX3 PRRT1 HLA-DPB1 PHIP PDHB BABAM1 ZBTB12 ZNF408 LY6G6C TFPI LST1 CEACAM19 F13B ZBTB46 VARS1 C2 DVL2 ZNF335 TCF20 MTHFSD AFF1 SARNP NYAP1 SPINT3 HSPA1B ABCA7 CHD9 BBS7 GPR108 FASTKD4 KRT85 CPNE2 GATA2 TCF19 RBM4 TRIP10 LY6G5C BTN1A1 CCHCR1 RPL37 ZFP36L1 FGF17 IGFBP7 CKAP5 FRK PCCB NTRK2 MYPOP ERGIC3 WHR1 PLEKHA1 PLD2 TJP1 TMC2 ZFR FADS1 CLUL1 MICB HMBS APOM ZKSCAN1 OR7A5 FUT6 CELA2B PYGM ARHGAP1 LY6G6F CR1 DYNC1LI1 STX17 PCIF1 RAB3B SFTA2 BCL3 NIT2 PTPRC
Column: iovs-67-12-54_s002.xlsx-S5a-Unnamed_1

Genes (142): HSPA1L HLA-C MYPOP FAM24B AGPAT1 RHOA LCOR LOXL1 SAPCD1 GPSM3 FGFR2 CSNK2B CUX2 F13B HLA-DQA1 CFB CNTNAP1 DXO C3 CFI VWA7 APOE PRRC2A MSH5 ARMS2 GPANK1 CFHR3 NOTCH4 TOMM40 SLC44A4 MUC21 GPR108 RAMP2 PPP1R18 VARS1 MUC22 CDRT15L2 NELFE DDAH2 PEAR1 IKZF5 SKIC2 PRRT1 COL4A3 ZBTB12 CYP21A2 CRB1 CFHR1 RDH5 EZH1 AGER PHIP LY6G6F USP4 PSMC3IP LRRC71 LY6G5B FKBPL SLC25A47 PRR14L GAR1 HTRA1 SRPK2 LY6G6F-LY6G6D MBP C1orf53 APOC1 WDR25 CHDH LY6G5C MECOM TACC2 PHF21A FAM24A ATF6B ABHD2 ACADSB ALDH1A2 CIMIP7 HLA-DQA2 C6orf47 LSM2 TUBG2 PPT2 CETP ZBTB41 CFHR4 BTBD16 CASP6 RNF5 IRAK1BP1 TNXB EIF5A2 KLHL8 DNMBP LCN12 BAG6 DMBT1 IL20RB MCUB KPNA4 H1-3 NR5A2 RLBP1 CTRB2 LRRC4C GDI2 NEU1 PBX2 WARS1 KCNT2 HLA-DQB1 TRIP10 ASPM EHMT2 MYO1E NT5DC1 CRTC3 EGFL8 LHX9 RAD51B CFHR5 ELOVL6 PTPRC MN1 CFHR2 AIF1 LIPC PLEKHA1 ATP6V0A1 C10orf88 WHR1 CFH TRIM59 PLA2G12A ARHGEF11 AFF1 C2 CUZD1 DEPDC5 DENND1B COL10A1
Column: iovs-67-12-54_s002.xlsx-S5a-Unnamed_12

Genes (143): CIMIP7 ZBTB41 CDRT15L2 CYP21A2 CRTC3 LY6G5C NEU1 MYO1E DENND1B RNF5 CFHR1 EHMT2 CUZD1 H1-3 LSM2 TUBG2 C1orf53 ZBTB12 SRPK2 FGFR2 GPR108 NELFE COL4A3 MYPOP CFB AIF1 AGPAT1 VARS1 TRIM59 LCN12 USP4 EZH1 PHIP TRIP10 NOTCH4 LY6G5B DNMBP CRB1 HLA-DQA1 MN1 HSPA1L TOMM40 BTBD16 SAPCD1 WDR25 FAM24A RDH5 KLHL8 PRRT1 IL20RB CASP6 DMBT1 TACC2 DDAH2 SLC44A4 PLEKHA1 PEAR1 VWA7 AGER CFH PRR14L MCUB C6orf47 MSH5 APOE AFF1 DEPDC5 LOXL1 LIPC LRRC71 ATP6V0A1 MBP KPNA4 KCNT2 WHR1 C3 WARS1 PRRC2A GAR1 GPANK1 ABHD2 HLA-DQA2 PHF21A PLA2G12A CFI RAMP2 C10orf88 C2 HLA-C GPSM3 GDI2 PPP1R18 MECOM CHDH IRAK1BP1 ACADSB PSMC3IP CETP H4C5 CFHR2 NT5DC1 PBX2 TAP2 APOC1 CFHR5 BAG6 ARHGEF11 DXO HLA-DQB1 EIF5A2 COL10A1 IKZF5 LHX9 ARMS2 PPT2 CUX2 FKBPL ATF6B CSNK2B SKIC2 TNXB SLC25A47 RLBP1 ELOVL6 MUC21 CNTNAP1 EGFL8 LRRC4C CFHR4 HTRA1 MUC22 FAM24B RHOA CTRB2 RAD51B ALDH1A2 ASPM LCOR NR5A2 PTPRC CFHR3 F13B LY6G6F
Column: iovs-67-12-54_s002.xlsx-S5a-Unnamed_13

Genes (204): NFKBIL1 HSPA4 ASPM POU5F1 TNFRSF11B DDAH2 CD46 PRRC2A SLC12A3 LY6G6F-LY6G6D ZGPAT DDX39B CFB LY6G5B COL8A1 OR1A1 SPATA22 FAAP100 AGER ARMS2 C4A ULK3 RAD51B LY6G6C CTNND1 HLA-DRB1 MUC21 C10orf120 APOM GATD3 CCDC71 CFHR1 IMPG1 TMX2 SIX6 C4B LY6G5C ACTL6B EIF3D CFHR3 HLA-DQB1 TFR2 MDM4 GPR108 AP1M1 CFHR2 MPI ARHGAP45 SCNN1D COL4A3 C2 PSORS1C2 RDH8 CREBZF SYN3 NLK ACSL6 CASP6 NELFE TNFAIP1 LST1 SCAMP2 RNF5 LMAN1L ASPA CDSN PCSK6 EGFL8 DDR1 PSORS1C1 DHDDS C14orf39 SLC44A4 CDC123 ADAMTSL4 NCR3 RLBP1 FUT1 PLA2G12A CYP21A2 APOE CETN1 CFH PWP2 ARFRP1 HLA-DQA1 TACC2 PCIF1 FANCI SAPCD1 COX5A TOMM40 GTF2H4 ABHD16A CSNK2B TMEM86B ZBTB12 ABCA7 TNF GPANK1 VWA7 AGPAT1 TNXB LHX9 VARS1 TNFRSF6B CSK CGAS POLG NPLOC4 SFTA2 PEAR1 NRAP RDH5 PRRT1 BTBD16 TGFBR1 MICA PBX2 MSH5 SKIC2 CLIC1 SLC6A20 SARM1 CFHR5 NEU1 LRRC49 ZDHHC5 HTRA1 MCUB CIB3 FNIP1 SIX1 ZBTB41 SMAD3 CDC42SE2 PISD APOC1 DGAT2 TSBP1 PDE7B CRB1 FAM32A GPSM3 HLA-DPB1 TRIP10 PLEKHA1 GNB2 ABHD2 ESCO2 NOTCH4 BAG6 SIGLEC9 RAPGEF6 POLDIP2 PIK3C2B EHMT2 IL3 CETP F13B BMAL1 C1orf53 MPIG6B MMP9 LSM2 TRAPPC10 DXO C3 RPS6KA1 FAM219B HLA-B ATF6B CTU1 HSPA1L EEF1A1 FRRS1 LY6G6F CLP1 LIME1 CFHR4 C6orf47 BSND NUP93 LY6G6D FKBPL PDGFB MUC22 PBK TNFRSF1A DMBT1 AIF1 SLC22A4 KCNT2 GIGYF1 ZNF335 TMEM126B PPT2 COLEC10 GABBR1 TMEM97 DENND1B WHR1 PLTP ITGA2
Column: iovs-67-12-54_s002.xlsx-S5b-Table_S5b_The_results_of_MAGMA_gene-based_test_for_wet_AMD_FDR_0_05

Genes (203): CFB NUP93 CFHR5 GABBR1 AP1M1 SPATA22 VARS1 SFTA2 LSM2 CFHR4 PSORS1C1 LMAN1L PCIF1 CETN1 APOM CDC42SE2 PLA2G12A PIK3C2B EHMT2 PRRC2A ULK3 COX5A TMEM86B SLC44A4 TMEM126B EGFL8 C1orf53 SIGLEC9 FKBPL RDH5 MPIG6B EIF3D DMBT1 HSPA1L C4A CGAS FUT1 BAG6 CDSN PWP2 POLG DENND1B CTNND1 TRIP10 PISD ITGA2 MPI RLBP1 SARM1 EEF1A1 CLP1 DDX39B CFHR2 MUC21 ZDHHC5 TMEM97 CFH ARMS2 SLC22A4 ARFRP1 NFKBIL1 NOTCH4 MSH5 TNXB BMAL1 LRRC49 C3 TOMM40 TFR2 AGPAT1 FAAP100 APOE LHX9 SLC6A20 CRB1 ABCA7 IL3 LST1 APOC1 ZNF335 BSND LY6G6C PRRT1 ZBTB41 COLEC10 NCR3 SAPCD1 DHDDS AGER CSK TACC2 C10orf120 DDR1 HTRA1 RAD51B NELFE COL8A1 HLA-DRB1 ABHD16A CFHR1 LY6G6F TNFRSF1A RAPGEF6 ARHGAP45 ACSL6 C2 ADAMTSL4 GATD3 PBX2 NRAP POU5F1 CETP PLTP AIF1 GPSM3 DDAH2 MICA NPLOC4 SIX6 HLA-DQB1 SCAMP2 GIGYF1 TRAPPC10 CLIC1 FAM219B RPS6KA1 ACTL6B PDE7B TNF CSNK2B TSBP1 ABHD2 CDC123 PCSK6 RDH8 MCUB MDM4 SMAD3 LY6G6D FRRS1 C6orf47 CASP6 ZBTB12 DXO SKIC2 GPR108 DGAT2 CIB3 NEU1 PLEKHA1 HLA-B OR1A1 TMX2 LY6G5C HLA-DPB1 VWA7 IMPG1 GPANK1 PDGFB CTU1 NLK CYP21A2 TGFBR1 FAM32A MUC22 PPT2 POLDIP2 SYN3 GTF2H4 HLA-DQA1 CFHR3 FNIP1 TNFAIP1 CCDC71 FANCI TNFRSF6B SCNN1D PEAR1 LIME1 ASPA RNF5 PBK LY6G5B PSORS1C2 COL4A3 SLC12A3 GNB2 WHR1 CD46 ASPM HSPA4 F13B SIX1 ZGPAT ATF6B ESCO2 MMP9 BTBD16 TNFRSF11B CREBZF KCNT2 C14orf39 C4B
Column: iovs-67-12-54_s002.xlsx-S5b-Unnamed_1

Genes (111): ATF6B CUZD1 DDAH2 TACC2 VARS1 HLA-DQA1 ZBTB12 RAPGEF6 TAP2 CSNK2B CFHR5 AFF1 CYP21A2 HSPA1L SRPK2 HLA-DQB1 WHR1 C6orf47 ATP6V1G3 C2 PSMB8 TNXB ATE1 WARS1 CFH CFHR4 IKZF5 ALDH1A2 ABHD2 LHX9 ZNF281 RNF5 APOE NXPE4 CAPSL ADAMTS7 C10orf88 CSF2 SLC25A47 MSH5 CRB1 CFHR3 SMAD3 NELFE ARMS2 FAM24B FANCI LSM2 SGCD IMP3 CPXM2 BABAM1 C3 NFIL3 PLCG2 LY6G6F-LY6G6D PTPRC CETP COL10A1 LY6G6F KLHL8 EHMT2 PPT2 NT5DC1 ATP6V1G2 NOTCH4 CFB BAG6 CHRNB4 TOMM40 SNUPN AGER TSC22D2 TSPYL4 DXO KCNT2 C1orf53 APOC1 PRLR FAM24A BTBD16 RAD51B PRRT1 SKIC2 CFHR1 PLEKHA1 USHBP1 DMBT1 AGPAT1 GPSM3 LIPC CREB3L1 MCUB HTRA1 AIF1 CFHR2 FKBPL F13B ZBTB41 DENND1B MUC22 PRRC2A ACADSB TSBP1 ASPM ZFP57 DOK4 RLBP1 FGFR2 SLC44A4 COL4A3
Column: iovs-67-12-54_s002.xlsx-S5b-Unnamed_12

Genes (110): RAPGEF6 VARS1 HLA-DQB1 NT5DC1 ABHD2 BTBD16 FAM24B TACC2 ZFP57 SKIC2 PRRC2A CYP21A2 AGER C1orf53 ZBTB12 APOC1 C3 DENND1B ARMS2 MSH5 SRPK2 FANCI CSF2 FGFR2 FKBPL CFHR4 SMAD3 PLCG2 ATP6V1G2 NXPE4 ZBTB41 TSC22D2 C6orf47 APOE BAG6 MCUB NOTCH4 EHMT2 CAPSL CETP RLBP1 ZNF281 CPXM2 COL4A3 DOK4 ATF6B CFHR5 SLC44A4 PPT2 NFIL3 CFHR1 ASPM TOMM40 LY6G6F AGPAT1 CFHR3 LSM2 SLC25A47 RAD51B SNUPN COL10A1 TSBP1 C2 DDAH2 CHRNB4 HLA-DQA1 NELFE KLHL8 ALDH1A2 ATP6V1G3 TSPYL4 PSMB8 PTPRC IKZF5 CREB3L1 WARS1 WHR1 TAP2 HTRA1 CFH CFB ATE1 LHX9 CSNK2B USHBP1 DMBT1 AIF1 RNF5 BABAM1 CUZD1 TNXB LIPC PRLR C10orf88 PRRT1 FAM24A DXO KCNT2 IMP3 GPSM3 SGCD CRB1 F13B MUC22 ACADSB AFF1 ADAMTS7 PLEKHA1 HSPA1L CFHR2
Column: iovs-67-12-54_s002.xlsx-S5b-Unnamed_13

Genes (102): MUC22 CCHCR1 ZBTB41 CETP SMAD3 PBX2 NOTCH4 BTBD16 NELFE ZBTB12 RAD51B ARMS2 GPR108 HLA-DQB1 CFHR1 NEU1 CFHR2 CSNK2B TRIP10 KCNT2 AFF1 COL4A3 USHBP1 VWA7 GPSM3 LHX9 C1orf53 DMBT1 TOMM40 DDX39B CFHR3 LY6G5B CFHR4 ABHD16A PRRC2A APOE HSPA1B COX5A SRPK2 PLEKHA1 PRRT1 CFHR5 BABAM1 AGER CLIC1 FKBPL LY6G6F-LY6G6D TNXB ATF6B SAPCD1 CDSN CYP21A2 C3 SFTA2 LY6G5C AIF1 SLC44A4 CFH DENND1B PSORS1C1 WHR1 MUC21 EHMT2 HSPA1L NFKBIL1 PAPLN DDAH2 AGPAT1 HTRA1 LIPC TACC2 CFB C2 RDH5 ASPM ULK3 LSM2 MPI LMAN1L ATP6V1G2 KLHL8 VARS1 BAG6 HLA-DQA1 SNUPN APOC1 MSH5 C6orf47 CRB1 SKIC2 GPANK1 PPT2 LY6G6F RNF5 TSBP1 CSK EGFL8 PSORS1C2 SCAMP2 DXO F13B RLBP1
Column: iovs-67-12-54_s002.xlsx-S6-Table_6_Summary_of_AMD_candidate_genes_identified_by_three_analytical_methods_across_two_cohorts

Genes (101): GPSM3 KCNT2 AIF1 RNF5 CRB1 COL4A3 CLIC1 HTRA1 CCHCR1 BTBD16 SKIC2 CFHR4 VWA7 USHBP1 ABHD16A SRPK2 KLHL8 NOTCH4 FKBPL TACC2 RAD51B AFF1 NFKBIL1 SCAMP2 F13B NEU1 PRRT1 CDSN LIPC HLA-DQB1 LMAN1L C3 DDAH2 CFHR2 RDH5 PBX2 CFH LY6G6F PLEKHA1 TRIP10 ZBTB12 GPR108 MSH5 ZBTB41 ARMS2 DDX39B SFTA2 DXO SAPCD1 NELFE AGER SLC44A4 HSPA1B WHR1 LY6G5B ASPM PSORS1C2 CFHR3 LSM2 PRRC2A MUC21 EHMT2 RLBP1 TOMM40 MUC22 HLA-DQA1 BABAM1 C6orf47 DMBT1 TNXB EGFL8 HSPA1L CETP ULK3 AGPAT1 GPANK1 SNUPN MPI CFB APOC1 DENND1B BAG6 LHX9 VARS1 COX5A C1orf53 PAPLN LY6G5C ATP6V1G2 PSORS1C1 C2 ATF6B APOE CFHR5 CSK SMAD3 TSBP1 CFHR1 PPT2 CSNK2B CYP21A2
Column: iovs-67-12-54_s002.xlsx-S6-Unnamed_1

Genes (35): AFF1 PLA2G12A POLG RPP25 ANKLE1 NLRC5 LIPC ZBTB41 FAM219B CRB1 NSMCE4A TACC2 PTPN13 BTBD16 BLOC1S1 PLVAP PLEKHA1 FAM24B SRPK2 TNFRSF10A KCNT2 CYP1A1 HTRA1 RDH5 DMBT1 MPI CFHR4 RLBP1 LHX9 CETP CFH ARMS2 CFHR3 CFHR1 COX5A
Column: iovs-67-12-54_s002.xlsx-S6-Unnamed_3; iovs-67-12-54_s002.xlsx-S6-Unnamed_4

Genes (14): CETP ALKBH7 ANKLE1 PLEKHA1 CLK3 FAM24B TNFSF9 AFF1 KIF7 ZBTB41 HTRA1 CSK RDH5 CFH
Column: iovs-67-12-54_s002.xlsx-S6-Unnamed_6; iovs-67-12-54_s002.xlsx-S6-Unnamed_7

Genes (7): AFF1 HTRA1 RDH5 ZBTB41 PLEKHA1 CFH CETP
Column: iovs-67-12-54_s002.xlsx-S6-Unnamed_9; iovs-67-12-54_s002.xlsx-S6-Unnamed_10; iovs-67-12-54_s002.xlsx-S7-Table_S7_GTEx_eQTL_AMD_associations_identified_by_SMR_p_SMR_multi_fdr_0_05_and_colocalization_analysis; iovs-67-12-54_s002.xlsx-S7-Unnamed_1

Genes (95): NOTCH4 COL4A3 ATF6B EHMT2 LIPC C2 ZBTB41 RLBP1 MYPOP DMBT1 PRR14L TOMM40 PTPRC HSPA1L GPANK1 EGFL8 SKIC2 AFF1 CFHR2 WHR1 DENND1B CFB CFHR4 SAPCD1 PLEKHA1 LHX9 MUC22 LSM2 RAD51B KCNT2 MSH5 HLA-DQA2 CFH DXO SLC44A4 VWA7 IRAK1BP1 TNXB NEU1 LY6G6F BTBD16 SRPK2 CETP ZBTB12 MCUB PPP1R18 RDH5 CYP21A2 CASP6 DDAH2 COL10A1 FKBPL CFHR1 PRRT1 BAG6 GPSM3 ALDH1A2 PHIP MUC21 CFHR3 ABHD2 HTRA1 AIF1 RNF5 TRIP10 AGPAT1 C1orf53 NELFE APOE C6orf47 LOXL1 GPR108 HLA-C LY6G6F-LY6G6D F13B C3 LY6G5B CFHR5 APOC1 CTRB2 PLA2G12A PPT2 HLA-DQB1 ASPM TACC2 NT5DC1 PRRC2A VARS1 CRB1 HLA-DQA1 AGER PBX2 ARMS2 LY6G5C CSNK2B
Column: iovs-67-12-54_s002.xlsx-S6a-Table_S6a_Summary_of_dry_AMD_candidate_genes_identified_by_three_analytical_methods_across_two_cohorts

Genes (95): APOC1 PRR14L RAD51B MCUB BAG6 AFF1 GPR108 NEU1 PHIP TOMM40 ALDH1A2 NOTCH4 TACC2 VARS1 COL4A3 APOE CFHR2 ASPM ZBTB12 ARMS2 PRRC2A CFHR5 C2 LY6G5B ATF6B TAP2 CASP6 CTRB2 DDAH2 MSH5 PLA2G12A KCNT2 CSNK2B CFH HLA-DQA1 HLA-DQA2 CRB1 GPSM3 LY6G5C COL10A1 SKIC2 LHX9 C6orf47 CFHR4 RDH5 SAPCD1 DXO SRPK2 LIPC LY6G6F C1orf53 MUC21 MUC22 GPANK1 VWA7 RNF5 AIF1 LSM2 PPP1R18 ZBTB41 HLA-DQB1 ABHD2 NELFE AGPAT1 RLBP1 BTBD16 F13B AGER NT5DC1 SLC44A4 EGFL8 TRIP10 FKBPL CFB PTPRC C3 PBX2 EHMT2 CYP21A2 IRAK1BP1 PRRT1 TNXB HLA-C HSPA1L PLEKHA1 CETP DENND1B PPT2 DMBT1 CFHR1 HTRA1 LOXL1 MYPOP WHR1 CFHR3
Column: iovs-67-12-54_s002.xlsx-S6a-Unnamed_1

Genes (31): DMBT1 RDH5 C10orf88 AFF1 CASP6 MCUB ARMS2 CFHR3 KCNT2 LIPC HTRA1 PLA2G12A CFI RLBP1 TACC2 B3GLCT POLG BTBD16 ZBTB41 SRPK2 PLEKHA1 C1orf53 NT5DC1 PHIP NSMCE4A LHX9 CFH CRB1 CFHR1 CFHR4 KMT2E
Column: iovs-67-12-54_s002.xlsx-S6a-Unnamed_3; iovs-67-12-54_s002.xlsx-S6a-Unnamed_4

Genes (10): HTRA1 CFI FAM24B CFH KIF7 ALKBH7 PLEKHA1 ZBTB41 TNFSF9 KMT2E
Column: iovs-67-12-54_s002.xlsx-S6a-Unnamed_6; iovs-67-12-54_s002.xlsx-S6a-Unnamed_7

Genes (69): F13B NOTCH4 RAPGEF6 CFHR5 COL4A3 LSM2 TACC2 CFHR1 GPSM3 RAD51B MUC22 ARMS2 APOC1 CRB1 C3 LHX9 HLA-DQA1 DXO HLA-DQB1 HTRA1 BTBD16 HSPA1L ASPM DMBT1 DDAH2 ABHD2 AGPAT1 BAG6 ZBTB12 FANCI ATF6B DENND1B CFHR2 PRRT1 SLC44A4 PRRC2A TOMM40 FKBPL CFB CSNK2B CETP LY6G6F-LY6G6D CYP21A2 CFHR3 VARS1 NELFE MSH5 CFHR4 AGER WHR1 C2 APOE C6orf47 CFH SMAD3 KCNT2 PLEKHA1 PPT2 RLBP1 AIF1 SKIC2 MCUB EHMT2 ZBTB41 LY6G6F RNF5 TSBP1 TNXB C1orf53
Column: iovs-67-12-54_s002.xlsx-S6b-Table_S6b_Summary_of_wet_AMD_candidate_genes_identified_by_three_analytical_methods_across_two_cohorts

Genes (68): PPT2 AIF1 BAG6 FANCI VARS1 TACC2 SLC44A4 COL4A3 WHR1 HSPA1L RAPGEF6 TNXB DXO RLBP1 MCUB CFB CFH CFHR1 TSBP1 DMBT1 AGPAT1 F13B ASPM CRB1 PRRC2A C6orf47 CFHR3 SKIC2 ABHD2 PLEKHA1 NOTCH4 ARMS2 MUC22 TOMM40 CYP21A2 HLA-DQB1 HTRA1 RAD51B NELFE LY6G6F CFHR2 ATF6B DENND1B PRRT1 CSNK2B APOC1 ZBTB12 CFHR4 LSM2 ZBTB41 C1orf53 GPSM3 CETP EHMT2 LHX9 BTBD16 CFHR5 APOE DDAH2 C2 HLA-DQA1 AGER C3 FKBPL MSH5 RNF5 KCNT2 SMAD3
Column: iovs-67-12-54_s002.xlsx-S6b-Unnamed_1

Genes (26): TACC2 ZBTB41 CUZD1 DMBT1 KCNT2 LIPC ARMS2 BCAR1 NSMCE4A CFHR1 CYP1A1 CETP PLEKHA1 CFH POLG CFHR4 TNFRSF10A ADAMTS9 RLBP1 NLRC5 VMA12 C10orf88 CRB1 HTRA1 BTBD16 CFHR3
Column: iovs-67-12-54_s002.xlsx-S6b-Unnamed_3; iovs-67-12-54_s002.xlsx-S6b-Unnamed_4

Genes (8): CETP HTRA1 KIF7 PSTK ZBTB41 CFH FAM24B PLEKHA1
Column: iovs-67-12-54_s002.xlsx-S6b-Unnamed_6; iovs-67-12-54_s002.xlsx-S6b-Unnamed_7

Genes (5): HTRA1 CFH PLEKHA1 ZBTB41 CETP
Column: iovs-67-12-54_s002.xlsx-S6b-Unnamed_9; iovs-67-12-54_s002.xlsx-S6b-Unnamed_10; iovs-67-12-54_s002.xlsx-S7b-Table_S7b_GTEx_eQTL_wet_AMD_associations_identified_by_SMR_p_SMR_multi_fdr_0_05_and_colocalization_analysis; iovs-67-12-54_s002.xlsx-S7b-Unnamed_1

Genes (5): PLEKHA1 HTRA1 CFI ZBTB41 CFH
Column: iovs-67-12-54_s002.xlsx-S7a-Table_S7a_GTEx_eQTL_dry_AMD_associations_identified_by_SMR_p_SMR_multi_fdr_0_05_and_colocalization_analysis; iovs-67-12-54_s002.xlsx-S7a-Unnamed_1

Genes (34): DDA1 TSPYL4 AFF1 HTRA1 YY1 RAB11FIP4 ANKLE1 GOLGA6A RBM20 FANCI RLBP1 MRPL34 BABAM1 FBXO24 TFR2 C1orf21 FAM227A PLEKHA1 CLASRP PIK3IP1 CFI ELOVL4 TTK KIAA1958 ISLR ZBTB38 HAUS4 CSK SIN3A RIMOC1 PLA2G12A ARHGEF11 PSMB5 CD46
Column: iovs-67-12-54_s002.xlsx-S8-Table_S8_TWAS_results_for_AMD_using_retina-derived_expression_weights_FDR_0_05; iovs-67-12-54_s002.xlsx-S8-Unnamed_1

Genes (39): CLASRP ARHGEF11 UBE2E2 CLUL1 NTN5 CFI RAPGEF6 ZBTB38 MORC3 PLEKHA1 PLA2G12A FANCI GTF2A2 TSPYL4 BNIP2 DSE FAM227A ISLR RLBP1 NAP1L5 KIAA1958 ELOVL4 PIK3IP1 SLC7A10 CD46 HTRA1 USP45 TTK EIF4ENIF1 ZNF33A CBX7 COL10A1 ATXN7L1 HSDL2 CSK SNX13 TMEM266 NUTF2 LSM11
Column: iovs-67-12-54_s002.xlsx-S8a-Table_S8a_TWAS_results_for_dry_AMD_using_retina-derived_expression_weights_FDR_0_05; iovs-67-12-54_s002.xlsx-S8a-Unnamed_1

Genes (35): SLC13A2 STRN4 ZNF226 RAPGEF6 PLA2G12A ZBTB38 GOLGA6A HTRA1 SLC46A1 CD46 C1orf21 CFI RLBP1 CFLAR ISLR FBXO10 ICAM2 FBLN7 DCAF5 TSLIG2 IMPG1 KIAA1958 POLDIP2 FANCI HSDL2 DSE KCNJ12 VMA12 CSK PLEKHA1 SLC26A2 FKRP IHO1 PIK3IP1 TSPAN10
Column: iovs-67-12-54_s002.xlsx-S8b-Table_S8b_TWAS_results_for_wet_AMD_using_retina-derived_expression_weights_FDR_0_05; iovs-67-12-54_s002.xlsx-S8b-Unnamed_1

Paper: PMC13715911 (part 2 of 2)
